Paper: PMC7290731
Gene lists read by software from the paper's tables and supplementary files (Rummagene). Names were converted to human gene symbols, whatever the organism studied; row order is not kept.

Column: insects-11-00324.nxml--Mosquito_ID
Caption: Females were collected in different localities and dates (Table 1 and **Table 2**)  Main features of the specimens from Brazil used in this study and GenBank accession numbersCA1B1B2B3PAC1PAC2PAC3PAC4PAC5PAC6PAC7PAC8PAC9PAC10XC1C2C3C4C5C6C7C8L1L3M95M83PAN1
Genes (14): C2, C3, C4A, C5, C6, C7, CA1, CYRIB, NLRP2, PGAP6, PLEKHM1, PSMG2, PSMG3, PSMG4
